Source: Rummagene, which extracts columns of genes from supplementary tables. Genes are given as human symbols even where the study used another organism, and not in the table's order.

Genes (15): PLK4, SYCP3, TEX15, SOHLH1, ZMYND15, TEX11, MEIOB, RHOXF2, KLHL10, HSF2, SYCE1, NR5A1, USP9Y, TAF4B, NANOS1
Column: CroatMedJ_62_0201.nxml--Gene
Caption: by 25% (10). A subsequent study has developed a gene panel including 15 genes (**Table 1**)  Genes whose mutations cause spermatogenic failure characterized by a decreased sperm number (12)*NR5A1SYCP3ZMYND15TAF4BTEX11NANOS1PLK4MEIOBSYCE1USP9YSOHLH1RHOXF2TEX15HSF2KLHL10

Paper: PMC8275943
